Paper: PMC10348754
Source: Rummagene, which extracts columns of genes from supplementary tables. Genes are given as human symbols even where the study used another organism, and not in the table's order.

Column: fendo-14-1133970.pdf-9-Unnamed_0
Genes (15): BEST1, BMP7, GPX4, HMGA2, HMGB1, HMOX1, IGF1R, LIN28B, MAPK6, NFAT5, NLRC4, RAPGEF5, ROBO1, TLR4, VASN
